Source: Rummagene, which extracts columns of genes from supplementary tables. Genes are given as human symbols even where the study used another organism, and not in the table's order.

Genes (14): ST18 DENND2B RECK MMP11 CDK2AP1 IL24 CADM1 ST7 CD82 KLF6 CRYBG1 ST14 SDCBP ST13
Column: 10653_2026_3451_MOESM1_ESM.xlsx-Title_Page-Unnamed_1

Paper: PMC13588860
